Paper: PMC11287943
Gene lists read by software from the paper's tables and supplementary files (Rummagene). Names were converted to human gene symbols, whatever the organism studied; row order is not kept.

Column: 12967_2024_5381_MOESM5_ESM.xlsx-Supplemental_table_2-gene
Genes (655): TREM1 ANPEP HLA-A RPLP2 RPS17 RAB20 TRAPPC2L ADA2 CD300A LAPTM5 DDIT4 DUSP5 PGC PRKCB PLAUR RPL13A PPIF HSBP1 TALDO1 MMP24OS NBDY CSF3R EVI2B MUC1 SPP1 SON LGALS3 PEBP1 GSTO1 GUK1 COCH C5AR2 LGALS3BP TM4SF19 C5AR1 NABP1 MT-ATP8 ATP6V1G1 RPL34 PSMB3 HEBP2 BNIP3 RTF2 NRP1 HSPA1A C16orf89 ATP5PD G0S2 RPS15A SELENOS CLEC5A SFTPC H1-10 IER5 CHST15 ERCC1 TAF10 MT-ND1 SLC20A1 CPM ATP5PF PHLDA3 HLA-DQB1 CD53 MCRIP2 ATOX1 TCIRG1 DHCR24 SERPINA1 ATP6V1F DUSP1 GLRX5 SELENOP PPP4C FABP4 CCL2 DBNL SERPINB9 ATP5PB NSD3 TMIGD3 HLA-DPA1 INHBA APRT TNFRSF1B VSIG4 NAMPT MOB1A COPS9 ATP5F1C SDS GPR183 BRI3 PPP1R14B PLAAT3 PTGR1 COPB2 TDP2 HIKESHI SPART S100A8 HSP90AB1 SNX10 WASHC4 NSRP1 FOSL2 PDIA3 MFSD2A NAPSA LCP1 BCAT1 UBE2M AQP3 ACTG1 SLPI IL7R LYAR C1QA ITM2B SGK1 RPL27 S100A12 ERBIN HBA1 SLC48A1 BTG1 SLC16A3 RTRAF TYMP FYB1 CHCHD10 VEGFA CLDN18 FABP5 ERO1A PSMB1 ZNF281 SLC11A1 PSMD11 MMP19 AKAP9 CHMP3 SPCS3 ALOX5 HPGD CCR1 PNRC1 SLC7A11 ATP5F1A PRDM1 SEC61G NIPSNAP2 KLF2 USF2 EMD SQOR ABCA1 SLC16A10 BAG3 NDUFAB1 ZNF267 ERRFI1 SOD2 TPI1 SDC2 PPIB CDC42EP3 CD14 HBB RPL36A CFL1 TCEAL9 COX7C ATP5F1B PSMA5 RACK1 UBB RPS21 CHML MAT2A NDUFB1 GPRC5A ZFP36L1 MT-CYB TMEM167A MCRIP1 EIF3E ATP2A2 MAP3K20 MT1X H2AJ DLC1 SMIM3 RNF130 RPL27A TRA2B HIF1A RPS20 CD48 RPS4Y1 CLIC1 THBD ACTN1 HLA-DQA1 LDHA NAA50 RAMAC MCL1 SFTPA1 ENO1 AKAP13 ATP5MJ EGR2 SFTPD C1QB ATP6V0D1 DDX5 TUBA1C OST4 CTSA BCAP31 ALYREF RER1 CXCL3 IL1B UQCRQ FTL SAP30 HCST RPL23A CHST11 EREG DSTN TIMP1 SOX4 ABL2 MCEMP1 ATP5IF1 HBA2 GCHFR CES1 COXFA4L3 ELOB TIMM8B LIMS1 RNF7 UFD1 TCEAL8 ATP5MF CXXC5 LAMP3 NFIL3 HLA-DPB1 ARPC5 PLA2G1B CNBP COPE DEFB1 CEBPD DST PDXK CTSH ATP5F1E ZKSCAN1 VDAC1 FDFT1 CD74 TM4SF1 PDLIM1 RNF144B MARCKS MT-ND2 PFKFB3 ATP5MK VCAN PYGL SRM C1QC CCL4L2 CD63 UBC TUT7 ARHGDIA CXCL8 CD300E TANC2 BEX3 PITPNA GPX3 LIMCH1 HPCAL1 GRN MPEG1 SDF2L1 UQCRC1 SLC34A2 RPL17 CCL20 STMP1 SNRPD3 CLEC2B CCNI HLA-DRB1 METTL26 CH25H CTSD HLA-C UQCRB PSMD8 IL10 MFGE8 SQSTM1 NDUFAF8 SMIM26 ADGRF5 TNFAIP3 ACSL3 DAD1 ELF3 S100A11 ARF1 VMP1 CEACAM6 JPT1 ZFYVE16 RBM3 HLA-DMA ARPC4 PEBP4 PLA2G7 CD68 KRT18 AXL RPL39 CENPX GLIPR2 LMO4 RAB5IF HNRNPU ATP5ME RSRP1 VIM DDX60L CYB5R4 AP2M1 RPS29 PHLDA1 NINJ1 HSPA5 PDE4B RPS27L RPL35A PON2 ALCAM CYBA PGK1 EMP2 TENT5A GAPDH TPM3 REX1BD ATP5MC1 LYZ ACOT7 RAB5C DPYSL2 MAP3K8 TOMM7 ACTR3 TUBGCP2 COTL1 ALOX5AP KRT19 RNASE2 MXD1 GCLM LRRFIP1 CADM1 CALHM6 ADAM17 MLPH HMGA1 RAB8B SLC16A6 CD52 CXCL5 SFTA2 LARP7 RND3 CRIP1 CTSZ PLIN2 SLC25A37 LDHB SEPHS2 PPIC NHSL2 SEC61B MIF TRIR SERPING1 H3-3B NPL FN1 ZNF331 SRP9 CEP170 CCL18 PLPP3 MGAT1 NACA LHFPL2 RPS27A CLTA SDCBP ANP32A NOP53 ASPH SLC2A3 GNAI2 DDX21 EIF1AY OLR1 SEC62 TMEM158 ARPC3 UQCRC2 SELENOF ADM SH3BGRL3 SMIM30 SRGN ATP5MC2 TSPAN3 CYFIP1 M6PR PFN1 BHLHE41 IL1RN SCGB3A1 DPP7 AK1 PLEK HSD17B4 RPS27 CHCHD2 ATP6V1A NBEAL1 HLA-DRA RNF181 FAM107B MYO6 CD36 HAVCR2 SEM1 MTLN CTSL TGFBI DNAJC8 PLD3 TSPO UPP1 SERPINE1 SAT1 GPCPD1 NDUFV2 METRNL PTGS2 SELENBP1 LPL ARL6IP1 ATXN7 JARID2 RTL8C DYNC1H1 GTF3C6 ATP5F1D RBP4 UCP2 ATP13A3 PCNX4 SELENOK CALM3 GPX1 SLA MCUB DMXL2 PCNX1 GLUL ATP1B1 ESRRA EIF5B CHMP1B CCL3 SELENOW ATP5MGL PCBP2 UBALD2 CLDN7 KRT8 RPL37 SFTPA2 MS4A7 RPL21 GNB1 RGL1 CDV3 GKN2 ANXA5 FNIP2 SCD OLFML2B PMP22 ATP6V1B2 ATP5MC3 GABARAP LGMN ALDOA TLNRD1 RIPK2 ARL4C SUB1 POLR2J3 SFTPB SELENOH DDX3Y CTSB MSN LMO7 HTATIP2 PFDN5 AGR3 SRSF9 S100A9 DUSP2 MPP1 SSR4 CD93 HLA-DMB FHL1 CEBPB TTN CD9 CSKMT HOPX PHC2 NDUFS6 GADD45B SEPTIN11 MRPL52 FERMT3 EFHD2 PABPC4 HLA-DRB5 TACC2 ADAM9 FABP3 IFNAR1 PABPC1 IFNGR2 SIRPA PSMD2 CSTA AP2S1 VWA5A AQP9 MTREX TGOLN2 RPL37A FNDC3A FLNA C1orf122 BLVRB RAB11FIP1 ARRB2 ARHGAP18 HSPE1 GK CXCL1 ATP5MG CCL4 ACP5 EIF2S2 NFKBIA MT1G RBMX TPM4 TLR2 ATP5PO CD59 OAZ1 RALA AGR2 CSTB ANXA1 RPL38 NLRP3 HNRNPA2B1 IER3 NAP1L1 GLDN ITGAX PSMA7 CALR BZW1 DMAC1 DNAJB4 NUPR1 CCL7 CCL3L1 LGALS1 IVNS1ABP FCN1 ARRDC3 ALDH2 CXCL2 PIM3 CREM EMP1 HSPA6 EIF6 HNRNPA3 ELOC PEG10 CREG1 BCL2A1 FASN MESD ELL2 ZEB2 SLC1A3 BASP1 PPP1R15A HMOX1 CCT6A PRDX1 MANF RPS4X HSPD1 RAP2B JAML TCF7L2 RPL31 OGA AURKAIP1 ME2 RAB10 SELENOT PGAM1 ACTB CBX3 SERPINB2 SRSF7 BNIP3L PKM

Column: 12967_2024_5381_MOESM6_ESM.xlsx-Supplemental_table_3-Gene_Symbol
Genes (16): IL6 HLA-A FURIN BSG IRF3 OAS1 NLRP3 CTSL TRAF3 ACE2 IFIH1 TLR7 IFNB1 TBK1 NRP1 TMPRSS2

Column: 12967_2024_5381_MOESM7_ESM.xlsx-Supplemental_table_4-gene
Genes (739): IRF9 CD74 PRG4 GBP2 LY6E NME1 CLIC3 CMC2 GINS4 IFI44 CDK1 OAS1 BGN TSPAN13 MARCKSL1 PPL JADE2 PLPP1 MAN1C1 CENPN ADAM12 STAT1 CDH6 AURKB LOC728392 GDF5 TMCO6 EIF4EBP1 ODC1 RIDA MMP10 ACOX3 RFC3 COTL1 IFIT5 PTGES CTSL RUSC2 ITGA6 CENPM ARID5B BMP4 PSMB9 CTSO PLN DOCK10 NUAK1 CTSV GMNN RAD51AP1 ATP2B1 PTGS1 SAMD9 RRM1 STC2 TNFRSF12A STK26 SAMHD1 SNAI1 RND3 DGLUCY VAMP5 DACT1 IFIH1 IFI44L ACTL8 CTSC H2AX VNN1 VWA5A COL21A1 CRLF1 VCAM1 CREB3L2 TMEM140 PLPP3 HBD SMPDL3A MRAS MCM10 DUSP6 OLFML1 TAPBP ZWILCH PLXDC2 RAB3B HEG1 CCL7 CCL8 MME RACGAP1 TNIP1 CDCA3 CYP7B1 HSD11B1 ITIH5 GAS1 FGF13 ACTG2 DDX60 SDC1 PDK1 CNN1 MICAL2 SLC26A2 ARHGDIB WARS1 ASPM TFPI LSS CREG1 CEMIP FERMT2 MAN1A1 TAP1 ABHD2 GLRX TPM1 ZCCHC2 ELN NREP PLAAT3 RNASEH2A TMPO CADM1 TRIM22 PRSS3 ADM POLR3D KCNK2 OPTN MAP3K8 GLS SGCE HJURP SLC25A32 BHLHE40 LIF FYN IFIT1 ATP1B1 ZWINT NUSAP1 APOL1 ACLY PPARG SPRY1 SCPEP1 ARMCX1 PLEKHO2 COLEC12 C1QTNF1 P3H2 WDR19 IL7 THUMPD2 AKR1B1 CEP55 TTK EGR2 DENND2A CCDC102B GREM2 CYP1B1 HMGB3 AGPS AKR1C3 FGF9 KLF7 MFAP4 PRC1 CSRP1 SYNDIG1 RRM2 AMIGO2 CLEC2B TRIM38 TRANK1 REV3L MSN FBLN1 S100A1 IFI35 AMPD3 SHCBP1 TXNIP PDLIM5 CXCL5 SMCO4 PTGDS PDGFRL PBK SLIT2 CLDN11 RBCK1 DUSP1 MYBL1 LGALS3BP FGF1 AOX1 SNCA DPYSL2 ADAMTS5 HAS1 PLA2G4C TGFB1 OASL EXOSC9 ENC1 HIGD1B PLAAT4 CASP1 RAB29 BUB1B ADH1B ABCA1 LRRC15 TJP2 RAB11FIP1 IVNS1ABP VASP GPNMB TRIM21 AURKA CLDN15 SLC7A5 PLAUR VGLL3 KRT18 DOCK4 LDAF1 AHR IL1R1 GAL ZNF395 CHI3L1 ATP13A2 HERC6 CDKN3 SKIL SCG5 PLAT CNTNAP1 CXCL1 ALDH1A3 PDLIM7 TUBA4A FMO2 IFI27 DEPDC1 EPAS1 REEP4 CITED2 HRH1 GYPC HSD17B6 SCG2 ASTN1 CYP27A1 CDC14B EPB41L2 CHSY1 KLF10 MELK TNFAIP6 XYLT1 AKR1C4 RHOB SASH1 SLC12A8 GUCY1B1 CD47 GBP1 EVI2A HBEGF IFI16 LRRC59 INHBE CDC45 LPCAT3 PNRC1 LGR4 IGFBP6 GMPR RCAN2 ITM2B ERAP1 NMI CHODL PTTG1 ZEB2 BTN3A1 IL15RA PLEKHM1 CD5L ISG15 RASL12 FAM110B RASL11B CENPE PSME1 MLLT11 CACNA2D3 TUBB6 SQOR EVC TOP2A APOL6 NDC80 ATF3 IFITM1 NRIP3 SMTN UBE2C PGK1 PGM3 TNFSF10 NOX4 TNFRSF11B CTSK EIF2AK2 CHI3L2 TUFT1 CFB UBE2S COL4A2 CDC20 ADAM19 ADAMTS8 RASIP1 APOE CEMIP2 STK17B H4C8 PDE5A TOR4A USP18 FABP5 KCNG1 XPC CXCL8 XAF1 KRT7 NRP1 CFD ECM2 ACTA2 SELENOP KIF11 NALF1 DLGAP5 NRG1 TFPI2 PPFIBP2 MCAM HLA-F PTX3 HHAT NEK2 IRF1 QSOX1 IDH2 PTPRF MYL9 PCLAF TAGLN CLIC2 BST2 HAS2 ODF2 CENPU NAP1L3 SDCBP SERPING1 CYB5A PLCB4 NAMPT TRIM14 HEXB PTN BTN3A2 GRN HGF H2AC4 CMTR1 SERPINF1 PHF11 TIPARP STOM ID1 SLC22A4 IDO1 PLXNC1 NPR3 TDG CTPS1 B3GALT5 PSMB8 PARPBP SLC15A3 LUM APOL3 SOCS6 PRR5L PDGFRA DAPK1 DTL LPAR6 LAP3 CXCL10 OAS2 ARHGAP29 DDIT3 PLIN2 KIF4A SRF KIF23 ASPA IGF1 FYCO1 FBLN2 ACKR3 IFIT3 DNALI1 KCTD12 ARHGAP11A BIRC5 NFKBIA TRIP13 TNIK LANCL2 AKR1C1 HDAC9 LSAMP CCNB2 SPAG5 PKIG CCL2 KIF18A IFITM3 INTS13 CXCL6 BTN3A3 GSTT1 INPP5F NETO2 PDGFD CD55 SLC12A7 ALDH1B1 MXRA5 HLA-C NCAPG SMAD7 FOXD1 SLC43A3 AHNAK2 IFI6 DHX58 CSF1 CENPF ELOVL2 COL11A1 MTMR2 SLC19A2 GASK1B TAP2 CCL5 BAALC GALNT6 TRIM5 IFITM2 CCNA2 FEN1 MATN3 UGCG BDKRB2 SLC16A2 ENPP1 TPX2 NINJ1 GADD45B HNMT MDK HLA-A C1RL PARP12 HMMR SPDL1 LGALS9 VEGFC ARNT2 TNFAIP3 NET1 FKBP14 JPT1 TNFRSF1B TMEM176A MX2 MITF CXCL2 KCNJ2 PFKP RARRES2 H2BC21 ITGB1BP2 ID4 SLC25A28 CCNB1 E2F8 HLA-G TUBB3 CFHR2 RSAD2 NFE2L3 SEMA4D OSR2 ACTC1 EVL SIX1 PAWR BCL6 C1R PTGIS GRIA1 ARL4A CDC42EP2 SVEP1 SPHK1 TDRD7 TWIST1 AQP1 TMEM176B MOXD1 RIPOR2 SLC17A9 OLFML2A TGFBR3 CCN2 PPP1R13L FOXN2 IL7R G0S2 PTGFR NIBAN1 BDKRB1 ADD3 STK38L IL32 MANSC1 PDZRN3 TRPA1 SEC14L2 PMEPA1 COL4A1 LIFR COL7A1 MYD88 SLC22A11 CAMK2N1 BIRC3 PLEKHA4 POM121L2 LIPC ESM1 PIMREG TSPAN2 DDX39A PLSCR1 LRP5 IL21R NT5DC2 COL5A1 SMPD3 GDF15 ERAP2 TNFAIP8 KIF20A GRK5 RUNX1T1 VLDLR CCN5 VSTM4 UBE2L6 NGF SLC67A1 DIXDC1 ALDH1A1 IRF7 CXCL12 PTHLH MAP3K5 LPIN1 HOMER1 C7 COMP LAMA4 NFKBIE KIT CXCL11 SOX9 RTP4 TMT1A TNS3 QPRT SECTM1 ADH1A DGKI DSP CSRP2 PLP2 ACSL5 KRT81 TNS1 RGCC GALNT10 INHBA CALB2 ZFP36L2 SOX11 TLR3 ACKR4 DPYD FSTL3 RGS4 S100A4 CEBPD CKS2 PLSCR2 TNFAIP2 FCGRT ADAR CMKLR2 ID3 RFC4 RIGI CCL11 CA12 CDC42EP4 ADAMTS1 PXDC1 HLA-E SMYD3 FOXM1 SERPINE1 KLF4 H2AC6 PRKAR2B PSG7 GCH1 APOBEC3G CXCL3 SQSTM1 THEMIS2 IFIT2 PRSS12 C3 IRF2 IGFBP3 TUBB2A MX1 DCK VEGFA PMP22 ATP8B4 PRUNE2 KIF14 SP100 SMAD3 NPTX1 IL11 HLA-B TENM3 SH3PXD2A HAUS6 PRKCH DEPP1 IL6ST HERC5 PDPN SRM SIK1 VCAN SHOX PMAIP1 CH25H LY96 PPP1R14B PYCARD PENK RRAGB PRR16 ASPHD1 PRPS1 ICAM1 XRCC4 LRP12 SLC39A8 DBF4 GNG13 ISG20 DDA1 DPP4 MAD2L1 PSMB10 SPC25 HSPB7 PLOD2 PRSS2 TK1 SP110 OAS3 MAF TACC3 DRAM1 GINS2 KAT2B PSMD2 APOL2 RAB3A C1S LHFPL6 TAPBPL CTSF LDB2 CDH2 MYLIP GSTT2 AUTS2 TNFRSF10D CTSS TNFRSF21 AVEN ARHGEF3 SLC25A13 CASS4 FDXR WTAP SHFL
